Paper: PMC13723467
Source: Rummagene, which extracts columns of genes from supplementary tables. Genes are given as human symbols even where the study used another organism, and not in the table's order.

Column: 13340_2026_940_MOESM1_ESM.docx-0-Gene
Genes (5): GLP1R GIPR ACTB TNF IL6
